Paper: PMC10175230
Source: Rummagene, which extracts columns of genes from supplementary tables. Genes are given as human symbols even where the study used another organism, and not in the table's order.

Column: v1.xml-TABLE_2-Gene
Genes (14): COL4A3 COL4A5 CUBN LAMB2 MCAT NPHS1 NPHS2 OSGEP PAX2 PDSS2 PLCE1 SGPL1 SYNPO2 WT1
